Paper: PMC11585589
Gene lists read by software from the paper's tables and supplementary files (Rummagene). Names were converted to human gene symbols, whatever the organism studied; row order is not kept.

Column: 41467_2024_54410_MOESM3_ESM.xlsx-Proteins-Gene_Symbol
Genes (1808): SMG8 HMCES ACOT9 ATP6V1H NCAPG2 SRPRB PFKM YARS1 SF3B1 XPO6 RRP1B VPS50 TMEM177 NDE1 RBM14 WNK1 NPLOC4 TRIP6 SUGP2 NUBP2 ARL8B RPS27L GPHN OXSR1 PRMT3 RAB21 CALD1 NUP160 PRPSAP1 MMS19 MIF CHD1L POTEE ENPP1 MIEF1 FLII ACTB KRT16 SEC23B NUP210 TUBB6 NAP1L1 PPP1CA GEMIN6 B4GAT1 STK17B DBN1 PALS1 GATAD2B UPF3B THEM6 CUL4B EXOC1 TIMMDC1 ARHGAP21 OLA1 THADA FAF2 TAB1 CTSB ABCD3 ATP6V1A AAMP COPA U2SURP HSPA1B FUBP3 MAP3K7 PGP RPL6 SLC25A40 ISYNA1 IPO8 AP2B1 VPS26B IPO4 STRIP1 STIM1 PBXIP1 KIDINS220 SETDB1 RAB3GAP2 LETM1 HSPBP1 ATG9A COMT FARSB TMEM209 ASCC3 NDUFA9 TRIM33 DARS2 ZBTB21 HNRNPA3 SENP1 ANKRD52 RAB5A CCT2 HUWE1 AAR2 MAPK1 CANX CTPS1 USP19 GTF3C5 PEX19 MAPKAP1 YLPM1 COG6 BTF3 FTSJ1 COMTD1 TP53BP1 CCDC88A NEU3 ANXA2 PON2 CEP170 CPNE3 PIK3C3 AHCTF1 CDC7 RFC5 IKBKB ACADM NCAPG ORC5 SPART TXNL1 PEX3 COMMD4 SYMPK TMTC3 ZZEF1 RNF2 YTHDF2 FASTKD5 SPTLC2 RAB3GAP1 RPL38 ITPRIPL1 MPV17 DSG2 EEF2 NUP205 WDCP FLAD1 YME1L1 KDM5C ITM2B MLST8 HK1 DYNC1LI1 DYNC2H1 KRT6C RANBP9 ATAD3A SRP68 YWHAH NMD3 HDAC6 NUP133 ERAL1 RHOT2 MAN1B1 TUBGCP6 TLN1 ZC3HAV1 CHUK STXBP4 SLC1A3 SFXN1 KRAS BCR PGRMC1 AUP1 MTCH2 GPX8 HINT1 PRRC2B SMPD4 FOXK1 GSTK1 HSP90AA1 DVL1 SSR4 ACSL4 PDLIM1 TUBAL3 SLC16A1 MICOS13 SARS2 PHB1 RABGAP1 DNAJC13 HM13 IMPDH2 CSDE1 IARS1 CCT4 OSBP RPRD2 PRSS3 WASHC4 USP24 SCYL2 ARAF HACD3 XRCC3 AFG2A LDHA KIFC1 DLD DNAJB1 ZFR SKIC3 STIP1 PKN2 CSE1L RFC2 RPAP2 HNRNPF ZNF281 AKAP8 SH3GLB2 DNMT1 AHCYL1 PCNA KRT10 ZPR1 TCOF1 MTHFD2 PPP6C ATXN2 NME1 SPTLC1 HSP90B1 IPO5 GARRE1 PSMD4 HSPH1 SFPQ TBC1D2B RNF213 SDHB PRDX1 PSMD2 OCIAD1 DIS3 AFDN THOC2 MYL6 RELA P4HB WDR77 NEDD1 SNX9 DYNC1H1 CTTN DUSP3 EIF3D HAUS8 DNAJC7 TUBB4A RPS11 HEATR3 UGDH HERC2 SAR1A MAT2A ZMYM2 PTDSS1 GLDC DSN1 PPM1A SRPRA ERGIC1 SEC23IP MRPL37 GEMIN4 ASMTL INTS2 NSFL1C EGLN1 KLHL18 SERBP1 NPM1 RPS2 RRM1 HLA-B SRP72 SNX30 PHGDH XPOT CDC73 ANKRD17 GLMN DDX56 ACADSB DVL3 SACS NDUFA10 PARP1 SUFU DCTPP1 TAF6L NR2F2 CCAR2 RPL24 HYOU1 RNF5 PDLIM5 RAB35 SMARCAD1 TMX1 PSMD9 PRPF8 USP9X DNAJA1 DHCR24 RPA2 USP5 ENTR1 ATP2B1 FHOD1 ETFA SMC2 PTPN13 RBM33 GLO1 TRMT1L THUMPD3 ALDH5A1 REV3L KIF2A FLG2 RPL11 NCBP1 IGF2BP3 TIMELESS VPS54 KRT1 EIF4G3 DFFA SP2 DHX37 PDS5A GEMIN2 CLTC PALS2 LTV1 EIF2S2 VIM MATR3 TRAPPC5 KRT14 PNPLA6 TANC1 COG7 CDC20 FARSA OAT AHCY TOMM22 TSLIG3A INTS1 BLTP3B KRT2 NARS1 DLAT RHOG EXOC2 OTUB1 UBXN4 VCPIP1 LUC7L2 DHX9 NCKAP1 KIF4A PSMG3 TUBB GCDH ITPR1 SDAD1 NUP107 HSPA5 TFCP2 PPA1 MADD PEX11B MTA1 COA7 SPDL1 HSPA2 SURF4 SMC3 XPO5 PTRH2 RPS16 CBX2 NXN TUBB4B UTP14C FUS TRIM23 RANGAP1 ABHD14B IDH2 GSR EHD2 TOMM70 NEK7 HELLS CKAP5 TFB2M SLC37A4 DDX17 MFF CAPN2 TUBGCP3 CNOT10 DAZAP1 FXR1 NUP188 HNRNPAB RELCH ACACB CDK4 EEF1G GGT7 RPS20 AURKB CTNND1 GNL3 STK39 EDC3 VPS4A CHCHD3 PIKFYVE ATRIP INTS12 SIN3A UBE2O MACF1 JAK1 PATL1 MPHOSPH9 RRAGB RINT1 EIF2B3 WAPL FIGNL1 KLC2 DNAJC16 CRYBG3 SNRNP200 DHRS7B LRCH3 MYH9 PGRMC2 MTPN SLC39A7 AKAP12 ECPAS ATXN10 UTP20 GSTM3 DCXR IPO13 CAND1 TUBA4A HDHD5 SAE1 RADIL TPR RPTOR ITPR3 AGO2 DCAF7 PLEKHG4 WDR41 XXYLT1 CCDC85C SLC35E1 SNRNP40 VAPB ARL5A SLC25A21 PCCA POM121C ACACA USP7 ANAPC1 SEC24A BAG2 PHKA1 AHNAK IMPA1 RICTOR CSTB VPS13D SAMHD1 HADHA CCT3 PPP3CA HEATR6 EIF6 ACOT8 IKBKG WDR91 NAV1 SF3B3 POLR2A TIMM23 HSPA1L DSP BSG FBL PCCB HNRNPA0 OGT TRIO VPS13A EPRS1 CCNB1 RNF138 DNAJB4 WDR7 NCAPH ATAD1 RRAS2 STOML2 ZZZ3 RANBP2 SACM1L POLDIP2 MYO9A PCK2 PTPMT1 PDIA3 DZIP1 TIPRL SLC25A19 PISD USP16 RUVBL2 YWHAQ ATM BAG6 CIP2A KIF14 CHD8 TMX4 ERLIN2 IPO11 TJP1 PEF1 EIF2S1 CBR3 ERCC6L CD2BP2 AASS H2AC20 TARS2 ARL13B DDB1 SYNCRIP EIF4G1 CIAO2B MIA3 TMX3 RPP30 TANC2 LARP1 ATP5PB CPT1A NSF POLDIP3 L2HGDH RPAP3 KCMF1 COX11 XRN1 HSPA6 ESPL1 PPA2 SART1 RAB9A ATP2B3 TBK1 VAPA CLASP1 EIF4A3 HOOK3 SMAD2 RBM27 AGPS PC TBC1D15 PPP2R1B KIF5B MUL1 USP34 DOCK6 GAPVD1 RPL21 HAUS3 LRPPRC SYAP1 RPS25 TMEM43 MSH2 AKAP8L VAT1 OPA1 PRPF6 KPNB1 CALR GRB2 RPS15A KRT5 DDX5 SP1 LARS2 ABCC1 MGA PLOD2 NUP93 FUNDC2 PSME4 PI4KA XPO4 QARS1 WIZ C8orf33 USP4 RMDN3 MAP3K5 FECH TMPO TMEM223 RFC4 DCAF1 THTPA PRPF4 ESYT2 SHMT2 CYB5B RPLP1 CHAMP1 SQSTM1 TRRAP SKIC2 DCUN1D5 PLOD1 TUBG1 HSD17B10 TMEM126A DCAF10 GPKOW ACTR1A PLAA DNM2 MTFR1 TIMM17B TMED1 SEC63 SF3B2 GOLGA2 RPS3 COXFA4 ZNF318 GRWD1 AGTPBP1 EDRF1 MRI1 MARS1 NONO NTPCR KRT9 CDK1 ELP4 SLC25A12 SUPT5H SLC25A6 HIP1R CDC123 SEC61B PFKFB3 RPS17 RHNO1 REEP5 RPL13A PDIA4 MAZ SND1 STX17 HNRNPH1 SNAP47 GLRX3 PSMA4 LRCH1 KHDRBS1 PPM1G RAP2C AMOTL1 CKAP4 STK26 EFTUD2 SAAL1 DUSP9 DDX1 POLD3 SLC25A25 DLC1 LRRFIP1 CNNM4 EHD1 PSMC2 IMPA2 AP3M1 MSH6 MON2 TOMM40 SFXN4 PPP5C SEC31A CYB5R1 EIF3G ADSL TUBB2A SLC3A2 USP10 TXLNA RFC3 CEP43 CPAP TOMM20 KPNA2 COPG2 SNRNP70 COX15 ST13 PCBP1 NF1 MAP2K7 CLASP2 PSMC4 ORC3 DDX20 PFN2 LAGE3 YEATS2 AMOT IRS4 PER1 CTBP1 LBR ADNP CHEK1 HGH1 DDX39B HSD17B12 P3H1 KEAP1 RPL28 MYLK SUGT1 CNDP2 PIK3R4 TCP1 HBS1L SLC25A17 MAEA CYFIP2 SFXN2 AK6 NASP RTCB EDC4 MLEC DNM1L SLC25A32 HRNR MTHFD1L CDIPT APOOL CCDC47 EPS15 AMER1 LATS1 ZW10 RBM17 CBS GDAP1 QRICH1 RPS23 EIF4A1 BAG5 PRRC2C PSMC1 SMAP1 STIL CTBP2 TIPIN BCLAF1 MRE11 PSMB2 NACA QTRT2 SARS1 PEX1 RAN SNRPB ICE2 AGK AASDHPPT RPS18 NOB1 CCP110 OBI1 GFM1 DCP1A BAX ASH2L EFHD2 U2AF1L4 PJA1 MOGS RAB28 TBL2 INF2 PTBP1 HAUS5 ERBIN LIMD1 TUBGCP2 VPS53 SLC25A11 MCM3AP FBXL12 TBCB IMMT TCF25 SNRPF NOP58 PRDX5 OSGEP ATP1A1 AGAP3 COG8 TUBA1C IQGAP3 VPS4B VWA8 AAAS EIF3I TMEM11 HCFC1 MYBBP1A FASTKD1 SEC16A UBE4A TMEM39A CSRP2 CFL1 PDIA6 EARS2 TTC28 PSMC3 KPNA4 RHOT1 UGGT1 EIF4ENIF1 MAP7D3 SNX4 DDX19B CSK CYFIP1 WDHD1 ARHGEF2 UBA6 MAP1B MAGED2 ATXN2L SEC61A1 LRRC40 ACTG1 ZNF598 IDH3A DCTN1 KIF7 SMC1A VARS1 KIF5A MT-CO2 BORA LGMN GMDS TDRKH MRTFA LARP4 GMPPA MAGED1 CTPS2 NUP50 PRRC2A SLC25A5 AURKA ZFYVE16 KIF3A HERC1 SLC25A36 RAP1B UBAP2 BCOR DNAJC11 SCPEP1 BOP1 SMCHD1 MGST3 RAB18 SETD1A VPS18 RPL4 SMC4 NUP88 LAP3 USP54 TES SEC24B DDX39A TTI1 BUB3 LANCL2 SUCLA2 PTPN1 LRRC47 UBA52 MCCC2 CDK9 HLA-A KNTC1 CDC37 PCGF6 PFKP LRCH2 GTF2I FOXF2 PGAM5 EXOC7 SMG1 ARMH3 BECN1 NT5DC2 PKM HAUS6 PRKCD BLVRA SRRT BCCIP RHOA RPL12 HAT1 IARS2 AIMP2 CDAN1 ZNG1B ENO1 GGA2 NDUFS1 RIMOC1 TUBB2B EYA3 CDKAL1 RPS6KA6 SDHA NUDC CSNK1A1 PSMD14 QSER1 OGA TARBP1 ZC3H18 UNC45A UPF1 APEH PSMD3 RAPGEF6 TSC2 PLS3 MCM6 IFT56 ACAT1 RRP12 EXOC6 MAPK3 MAP7D2 ABHD12 GNPAT TBCD RNH1 GLUD1 VPS16 DNAJC3 YWHAE MCCC1 TUBA1A CKAP2 ARFGEF1 SLC25A13 HSP90AB1 ACTR2 NOSIP LZTS2 SIPA1L2 TJP2 NUMA1 FAT1 PPP4C TRIM28 MAP3K21 FAHD2A ALG1 ARCN1 KLC4 LAS1L UFL1 SQLE SNRPE SKA3 CNOT1 GALK1 CARM1 NISCH EEF1B2 FAM114A2 RPS5 C9orf72 TPD52L2 RUSF1 CNOT11 GNAI2 CCT5 MYCBP2 NHLRC2 ARF5 AFG3L2 GCAT ALDH3A2 FLNB GIT1 TXNDC5 HNRNPH2 GFPT1 COPB1 KDELR1 HDDC2 PRKAG1 DIAPH1 UBE3C SKP1 GEMIN5 ATR ATP5F1B ZNG1C AP3D1 GNB1L HEATR1 FLNA HDAC1 GNB4 TOR1AIP2 PSMC5 ALB TBC1D4 APP RFC1 HCCS BUB1 ZYX YWHAB COQ8A RAB8A PRDX6 TARDBP GTF3C1 PYCR2 TPP1 TRMT44 STEAP3 VPS52 BNIP3 PRDX3 PPP2R2A RRBP1 RPSA ARL2 NPC1 PPP1CC ATXN3 ATG2B ZMYM4 TMEM161A TTK INTS3 HIGD1A NDUFS7 IDH3G AMBRA1 PDHA1 WDR48 RAB14 MTMR14 SPNS1 TFIP11 MAP4K4 ECD MAPK14 CDK5 SLC25A4 PEAK1 ATP5MK DCP2 RPN1 SNW1 UBAC2 RUVBL1 SF1 TP53 PALB2 RPS6 C6orf120 CRKL LCK EHBP1 VBP1 PELP1 STK3 HNRNPA1 HSPA12A RADX AARS1 MED1 UBA1 PRKDC TELO2 EHD4 MED23 DHX15 CCT8 INTS5 NFXL1 LDHB CPSF6 MTA2 TBKBP1 NUP85 PDXDC1 HDGFL2 NUP62 CATSPER1 ACSL1 UGGT2 BTAF1 RPS21 CCT6A BAG4 CPSF2 RPS3A COG1 RSAD1 CISD1 WFS1 VPS51 RDX NUP98 SIRT1 SLC25A1 FASTKD2 CDC42EP1 PEX16 SRR SRSF3 WDFY3 FIRRM KRT6B EMD EIF5B SLC27A4 UBR4 MSH3 FASN RTEL1 PSME3 PIP4P1 RDH13 AHR KDELR2 UBR5 PALLD NBR1 MAP2K3 ERLEC1 RPS12 BAG3 AARS2 CPSF7 BICD2 YIPF5 EP400 NR3C1 FTSJ3 DHX30 DNAJA2 LRRC41 ABCF2 SNRPD3 APC TMF1 PMPCB ATP5MF LSM12 HSD17B4 LTN1 ARF4 PEX5 NUP155 THNSL1 RAD51 LIMA1 COG2 ILF2 RPL23 ILK CNOT8 IDH3B NOM1 EXOSC8 GTF3C3 COPG1 GAK NSUN2 YEATS4 CHTF18 HLTF MDN1 TBC1D5 ABL2 RPL29 CAPN1 SARM1 HMOX2 WRNIP1 ILF3 ATP2A2 MYO19 BCKDHA GFM2 PRSS1 MCMBP VPS35L MAVS RRP1 HLA-C RPS28 PCID2 PPOX MTCH1 LMAN1 NUP214 NCOR1 SMARCC1 RPL17 PCYT1A SECISBP2 ANLN DOCK4 LYPLAL1 HPRT1 ERC1 RAB10 UMPS YBEY TMEM131 USP47 HNRNPM KIF11 VDAC1 TAF10 ASS1 TMEM33 GMPS ALDH18A1 RBBP4 TCAF1 PCBP2 AKAP1 HSPA8 THOC6 DICER1 OTUD4 DVL2 MCM4 ALDH7A1 CNOT2 CNOT7 WDR62 PIK3R2 EIF3F ABCB10 ANKHD1 PSAT1 GART PREB ARF3 RPS27 TNPO1 ANAPC5 PSMD1 HNRNPU CLPTM1 PYGL ATP5F1A RPAP1 PAICS KIF23 PCMT1 STAT3 TMEM143 RPS4X MARCHF7 ATL3 SLFN14 XPO1 BCKDHB ARMCX3 HNRNPLL ARMC6 PRMT2IP HACL2 PGM3 STRAP NDUFS2 PASK NPEPPS FAHD1 E2F7 MSTO1 EDEM3 SRP54 GTF3C2 KPNA1 MAP2K2 STK11IP POLR1B TLN2 COQ5 ARMC1 KRT74 VDAC3 PFKL ACTA1 KIF1A ORC4 RPS9 RACK1 PSMB1 HELZ RAB11FIP1 RPL3 LPCAT1 RO60 BUB1B RBM4 KNL1 BRCA1 EXOC8 KRT13 DDHD1 NDUFB10 RBSN CAMSAP1 ELAC2 IGF2R HSPA9 DMXL2 NCDN ESS2 UBXN1 LOC102724023 N4BP1 PUM1 SUCLG1 MCM5 GSPT1 TXN SELENON GPN3 PPP3R1 ERLIN1 ANP32E PIGK PTGES3 RABL6 CNOT12 XRCC5 IRAK1 TPI1 GARS1 G6PD STXBP5 BABAM1 ESYT1 POLG NFX1 HSPD1 HTT HSDL1 FANCD2 RCC2 TMCO1 EEF1A1 DDX3X NOC2L PDHB CLPX ITPA EPPK1 RIF1 SLC25A24 RCN2 CLINT1 RAB13 DENND4A UBE2L3 PRORP ACAA1 RCC1 INTS14 YWHAZ DENND4C DARS1 EP300 AIFM1 MTR ABCE1 LRRC1 MUC19 PJA2 TRAFD1 TMEM201 KIAA0586 PRKAR2A OSBPL11 CNN3 CCT7 EXOC4 PRIM2 EXO1 ALDH9A1 KIF22 NAGK PRPS2 MRPS27 RANBP6 TNPO3 TRMT11 DSTN TBCE DNAJB6 RCCD1 CHAF1B POLR2B TIMM50 PFAS MAP4 BLM PRPSAP2 VPS13C LRPAP1 RBM25 SLC4A7 ACTR3C MKLN1 ADAR SMG7 HK2 H2BC21 SLC1A5 CAD UBE3D ACBD5 PRDX2 ATP5F1C PSMC6 DDX50 TTC27 CAPZB QKI CLGN SNX2 EBP TECR ASNS SRM ALDH1L2 TBC1D9B IPO7 B3GAT3 ACLY ARL5B IPO9 HEATR5B ASCC2 LRBA VAC14 WARS1 CNOT9 DYNLL2 RANBP1 PDCD4 UTRN DECR2 CAMK2D ATP5PO SCFD2 PALD1 U2AF2 DNAH8 UCK2 DPM1 CEP97 CCDC8 BZW1 DNAJC10 XPO7 KIF2C STUB1 SLC7A5 PPP6R3 ECHDC1 AKAP11 GPRASP2 RARS1 CLCC1 ABCF3 CLUH CNNM2 PSMA5 EML4 NCAPD2 QSOX2 GLRX5 CHERP ACBD3 SCAMP3 HIGD2A GPD2 INTS7 PYCR1 GTPBP1 ATAD3B EIF2S3 WDR6 RAB34 ACTBL2 GANAB CNP GAPDH ITPK1 ACO2 LIN37 PPIA MAIP1 RUFY1 TM9SF2 ILKAP MRPL14 LONP1 SPAG9 NCAPD3 HSPA4 GNAI3 EXOC5 TP53BP2 FASTKD4 CAND2 MTFP1 MDH2 COG3 VDAC2 DDX21 FANCI UQCRC1 UQCRC2 IK LYPLA2 MAP1S VCP FTO APBB1 GIGYF2 WDR73 DHX57 PEX6 PSMA3 PPP1CB PTPN23 HNRNPL RPL8 CHD4 SLK EIF2D STAG1 RPL19 FAM171A2 KLC1 IQGAP1 LRRC59 PPAT RIC8A ARL1 PTK7 AP2A1 COPZ1 CYLD KDM3B SF3B6 PIGT SPAG5 SLC25A3 TTF2 FANCG KIF16B PYCR3 BCL2L13 TUBB3 USO1 NUP153 ARL8A DCP1B FLNC LUZP1 AP3B1 SUMO1 DHCR7 ATG3 TOR3A MCM3 RARS2 NAA10 HSPA4L DOCK7 EWSR1 TRIP12 ABCF1 DDX6 EIF4G2 ADD1 ARFGEF2 XRCC6 SERPINH1 FEM1B GK3 DIAPH3 CPNE1 UBAP2L PDXP CDC45 ERN1 CYP39A1 OTULIN ACSL3 DNAAF5 MTFR2 POLR2H LARS1 PMM2 TRIP13 PRUNE1 CBX3 NOL9 PRR14L ELP1 ERP44 CAPRIN1 MFN2 METTL13 G3BP1 SNTB2 AHSG PELO TOR1AIP1 AHSA1 RPS14 CNBP NSDHL PRKCI THOC3 FAM120A RAD50 RTCA HSDL2 ALDH2 CPS1 NBAS CAMK2G KHSRP RPS26 CACYBP GCLM PPM1F NOP56 POLA2 CNIH4 GALNT2 NAT10 NAMPT YY1 CAMSAP2 MSMO1 CPSF3 EIF5A SLC25A10 NLRX1 NEK9 SH3GLB1 SLC25A22 RAP1GDS1 VKORC1L1 FKBP8 NOTCH2 RASAL2 HNRNPDL TRAP1 GNAS MARCKSL1 NDC1 TFRC PPP2R1A UBE2NL EIF3A ANKRD28 TTC4 UBE2M POLD2 PPP2CB TNPO2 PSMA7 PRDX4 MTOR TRIM32 PARD3 NCAPH2 AFG2B TRABD NUCLEOLIN LIN7A HNRNPK PRPS1 POLD1 ZNF24 NARS2 RRM2 PPFIA1 STRN4 PDCL ZC3HAV1L NME3 ARFGAP1 STT3A TK1 HNRNPA2B1 HARS1 RPS8 RBBP7 PLK1 KIAA1671 PANK4 BZW2 HDAC2 NCLN PPP6R2 MCM7 POLE FHL1 SBF1 ERCC2 CSNK1E GTF3C4 FAR1 TRMT10C LANCL1 NUDT11 ZMYM1 EXD2 HEATR5A SPG11 TANGO6 TKT COG4 CNNM3 PPP6R1 IDH1 WDR26 TUBB1 FIS1
